Paper: PMC11708060
Gene lists read by software from the paper's tables and supplementary files (Rummagene). Names were converted to human gene symbols, whatever the organism studied; row order is not kept.

Column: 12885_2024_13258_MOESM3_ESM.xlsx-Sheet_1-top_100_similar_PRAF2_genes_in_BRCA_from_GEPIA2_0
Genes (95): GDI1, CCDC24, MAGIX, SRA1, TCTN1, CYFIP2, RNF208, TBCB, COX6C, RNF167, PQBP1, SMIM29, HSD17B10, SFXN5, COPS6, RNASEK, NDUFA1, ZMAT5, PRR36, CARD19, METTL26, UXT, CERS5, CDK16, SLC67A1, ATP6V0C, VCF2, NDUFA7, ZNHIT1, PDZD11, NAA38, NRSN2, CSTPP1, TAF10, MPV17, NAXE, ZFHX2, ELOF1, DPM3, PLP2, SLC66A1, ATP6AP1, WDR45, OTUD5, KCTD17, BSG, HCFC1R1, RABAC1, SMKR1, PSENEN, FTSJ1, NDUFC1, G6PC3, KRTCAP2, WDR54, P3H4, HDAC6, GPS2, RHBDD2, SERGEF, BSCL2, FAM50A, REEP2, POLR2J, PPP1R3F, ATP6V1F, IQSEC2, NDUFB11, TIMP1, PLPPR2, GPKOW, ARAF, CUTA, ATP6V0B, FKBP10, PORCN, SLC25A39, COX17, NENF, DCTN1, NDUFA3, NDUFA2, UBA1, MYG1, CDK5, SLC45A1, TCEA2, TIMM17B, RNFT2, TRAPPC1, CCDC22, WDR13, C2orf81, RAB3A, C1orf56
